Paper: PMC10168521 (part 3 of 3)
Gene lists read by software from the paper's tables and supplementary files (Rummagene). Names were converted to human gene symbols, whatever the organism studied; row order is not kept.

Column: media-1.xlsx-THYM-gene
Caption: identified as “male-biased”, while those negatively associated with high TSI were identified as “female-biased” (**Supplemental Table 2**)
Genes (2154): WDR83OS AVPR1A CALR SMIM14 RBM39 GMCL1 ZNF207 ZNF267 OSGIN2 HTRA2 SOCS7 MUTYH PRXL2B DUSP4 GPR15 CHIC1 FKBP8 ZBTB25 RPS6KA5 TRIM67 PRPF39 PTDSS2 HIF1A RAD54L2 NCOA4 MCTP1 APC MYSM1 FAM117A ZNF32 MOCS3 FAM9B MRPL41 AK5 TAF4 OMP CHST13 CKMT1B HDAC9 PGGT1B PUDP DCAF6 CBX6 AGO4 ADAR CTNNAL1 C15orf40 NEK7 MARCKS TJP2 GPR153 RAB2B ZNF446 DACT2 M6PR INTS11 RWDD1 ZHX2 ZNF718 MC2R FRA10AC1 JRKL DCTN1 RPA4 RPAP3 KANK3 HMBOX1 CNRIP1 PKHD1L1 THAP7 DHRS9 KATNAL2 DDHD1 SERINC5 RABEP1 NBN CLIP1 UEVLD RBM28 NKX2-1 ZBTB41 OGT NT5C HOXA5 TMEM205 SPATS2 RASSF6 KMT2E TRAF5 MIA2 PPP2R5E ATP11C PEX1 THOC2 VPS13B UBA6 YWHAZ PITX1 INKA1 TRIM34 MYG1 PNMA8B TUT7 RPL13A SLCO4C1 ELK4 DLST LYST STXBP5 TRMT6 SFXN1 PLEKHA7 UBR2 FOXA1 SAMD9 CD84 KLHDC3 ARID2 NTN5 POLR2L TAF5L CHMP6 PRR5 BRCA2 TRMT2B XRN2 ABHD2 ABCA9 TMA7 ZZEF1 EXOSC6 PIWIL2 STK11 CAPNS1 EMSY B3GNT2 LIG4 ABL2 ILKAP PRG2 SLX4IP CUTA PRR11 ATP12A WDR17 DCST1 MYC CEP97 DIP2A OSBPL11 ZNF10 C2orf69 PCDHAC2 NLGN4Y JPH3 POGZ RAD17 RAD23B GCLC TRIM56 SRRM2 PARL MEIG1 MARS2 STARD4 RASIP1 NOCT LCE1B MRPL28 RHPN2 PLPBP UBR5 PYGO1 LIN52 ZNF579 KRTAP5-1 ZNRF2 SDHC RPL13 DDAH2 GPR157 MOSPD3 SON OTUD5 AKR1A1 COLEC11 FAABTP LRRC18 MED25 ZFP91 HCN3 PDP2 GATD1 PBX3 ENGASE SRI ABHD16B KLHL24 ZNF358 ZNF827 EXOSC7 LGALS1 ZNRF1 JPH1 ZNF121 LDHD TNFRSF11B TAS1R3 SHFL CDK13 NDRG1 NEMF GTF3C3 KCNC4 MAGOH MFN1 CLTA SZRD1 MARCHF8 RPS25 ZDHHC21 CLEC17A SRSF11 TRIM44 GRAMD1B GEMIN5 GTF2H2C NUTF2 PTRHD1 SHB ZNF518A AKAP5 EXOC6B TCHH CYP4F8 SLC26A9 CCDC185 GPNMB GPR142 TAB1 KHDC1L SNTG1 LMF1 CDPF1 SSBP3 BARD1 SEZ6 PDE12 RALGPS2 SCG3 TPRG1 TMEM222 VPS26C MR1 FBF1 E2F3 METTL22 ABHD14B SIPA1L3 FBXL22 GPHRB CEP152 NKAIN1 MRTFB MED14 DCC NOP53 UCHL5 TPP1 ZNF853 EMB C5orf22 DHRSX DAPP1 FYTTD1 RPL32 EPN1 MFRP APOBEC3C NUDT5 BEX3 ZNF275 BAZ2A NOC3L TOM1 ZNF169 ZSWIM6 VCPIP1 TFAP2C RPS6KC1 ZNF609 POLR1B IGBP1 IL17REL ATP8A1 RER1 SYCE1L GNL1 TAF1A PPP1R12B NSUN2 COL17A1 ARAP2 PRKCSH DCAF17 MYL12B TMOD2 ATP6V1C1 ATXN2L AZGP1 TMEFF2 NOL12 BLOC1S4 RAB11FIP4 SKIC3 RMI1 UHMK1 ATF4 NUDCD1 CCDC85C RMND1 AREL1 WDR13 LARP4 SKIL GSR IDE ARX GPAT2 AGTPBP1 CAPZB LRPAP1 CLK2 INSRR ARID4A PHYHD1 TMEM45B TFB2M FSTL5 TADA1 C1QTNF12 NR6A1 PRR15L OR52I2 PLAGL2 MED12L TRMT112 ONECUT1 NCOA2 EIF3F ARF6 RAB5B BRAF KXD1 WDR77 ARHGAP11B PARP4 TRDN UNC13A SMARCD3 SDE2 HSD11B1L FAU STPG4 ADORA1 NOB1 HSBP1 SCYL1 OMA1 ITPKB CEP135 EMX1 GPR152 ANKRD13A AGPAT4 GLUL IFI16 RPL24 TNFSF12 OAZ2 RBP1 RBL1 AURKC COPA MED1 LMTK2 CCDC124 PCDHA4 SLC35F4 CELF1 ATP6V1B2 AGPAT2 B3GALT6 DDI2 ST6GAL1 CR1 RUNDC1 GIPR PHF8 PGAM5 PARVB CHAT ELAVL4 IL32 GCC1 GPRIN1 SYNE3 CCDC71 CSTPP1 SUCO PMAIP1 ZFHX4 DXO KPNA3 HARS2 KATNA1 KARS1 PRKAR2B ADAM29 DCX TPD52 ROBO3 SLC25A16 ST8SIA6 MORC1 JAGN1 SLC41A3 CFAP90 VPS4A MTCP1 IKBKB ALPK1 GTF3C6 CPEB2 CUX1 FAM50B RPL15 MAPK3 LCAT SHPRH AGO3 CHD8 FLVCR1 SCGB1D2 TMEM208 PARP16 PPM1H CDC42SE2 SLC30A4 TCP11 TSEN15 CHIT1 CCM2 KAT6A PCDHA7 SLC39A14 COMMD9 HYI WNK1 EMP3 GNAI2 DTWD2 CS DMXL1 TBR1 CSNK2B DDX52 HEPACAM2 MYL12A ASH1L ZBTB26 ZNF430 AP3B1 WDR20 GAPVD1 UBE2I TRAPPC11 ANKRD31 ANGEL2 CLEC18A RNF24 WWC1 ANKRD44 WDR3 ABHD8 AAMDC SLC35E3 SNX29 SLC36A4 USP49 NKAIN4 SNAP91 ELP6 TMLHE PIGA ARMC5 TMEM258 UBAP2L PPTC7 SH3GL1 EMID1 GPATCH3 ENTPD7 SYAP1 IMP3 DRC12 NIN MYO19 TMC2 LCE1E IVNS1ABP CLIC2 MYEF2 PEX14 MFAP5 PI4K2B ABHD14A MTFR1L CSNK2A3 REST HTR4 S100A5 MFSD1 TRIP12 SLC13A4 OAT BAZ1A DDOST ARFRP1 SAP18 FNIP2 KHDC4 RPRD2 G3BP2 CHST10 SPRTN XPO4 CTU1 ZNF813 PRAM1 NRM STRN CHKB ZNF284 SURF2 CHD6 FAM229B HMGCL COG4 ANAPC1 LMBRD2 RECQL PLEKHB2 HOATZ MAT2B MAT1A DRG2 PIAS1 ESS2 GPR179 CSNK2A2 DIP2B UBQLN1 HACD2 DOP1B SETDB1 COMMD10 FBXW4 OR11H4 PARP14 TP53BP1 SLC38A9 CTSW ABHD18 STK25 RGP1 ARL5B NPAT EPRS1 TMEM182 GK3 PKD2L2 PLCD1 POGLUT1 JAK2 ASMTL ATR ZYX FNIP1 MRPL14 PGBD4 PCDHA2 MXD4 RFNG FGFR3 POLR2F KDM5C TBX20 TCEAL3 ZNF611 ZC3H12D PUS7L ZCCHC2 VPS37A NDN CATSPERB SUPT16H ISG20L2 GYS2 IFT22 ETV3 ZNF775 NTN3 CCDC93 FKBP2 CEP170 TSC2 CYB5R5 TADA3 ECD EXOC8 KLHL11 RPS24 ZNF366 SNRNP35 EIF1AY ABCC2 MAGED4 VDR PPIH USP42 IQGAP1 MXD1 CMTM3 MAPK6 H3-3B POLR3A CERS5 IL1RAPL2 PPIE SLC28A3 CYP4F3 ZC3H8 PTOV1 GTF2F1 FER1L5 DDX21 VPS4B SCAF11 FAAP20 ME2 PIGG PPM1B FUT8 CCNT1 DUSP16 IMPA1 ENTREP3 RPS15A NME6 OR14A16 EVI2B KCTD20 GTF2H3 SNX19 TTLL1 TPSB2 AFTPH OMG IER3 CDX4 ACBD3 C11orf68 C15orf61 TLR6 TMED7-TICAM2 C1GALT1C1 R3HDM2 CDK10 TRNT1 PHC3 UBE2L3 MCM3AP PIRT ADSS2 TNFSF15 CCDC89 TSTD2 KLHDC10 ATF7IP TMEM184A HAAO PAPOLA C20orf203 TUSC1 ZNF821 EFNB1 TMEM88 PPIB ARNT2 FLOT1 UTY CEP164 LENEP ANKRD17 MTOR HILPDA IQCB1 MVB12A FBXL20 CCNJ ACAA1 BTG2 SNRPN PEX6 ARRDC3 C5orf24 ZNF670 TMEM139 LYSMD4 PPP2R2A POPDC3 SLC25A40 ZNF552 GPSM1 PRDM15 ZNF28 TLR1 GPX1 RPL22 HMGCS1 DHRS12 RFFL TTLL4 TADA2A ZNF326 CBFA2T2 PPIP5K2 MPHOSPH9 CEP350 YPEL2 CDC73 MSANTD4 EFCAB13 PCM1 DARS2 MCCC1 ALDH6A1 HES4 ATAD2 SCAP RBM42 PCGF1 KAT8 CHADL ABHD15 SNU13 TNFAIP1 DDX43 HMGCR FBXW11 CAND1 SELENOI FASN ATP5IF1 ZNF699 MRPL42 LMF2 ACACA RBBP5 RHBDD3 INPP4A PPP2R3B RGS16 SH3YL1 MTMR1 ENOX2 TBC1D17 DTWD1 CHRM5 NDC1 KLHDC7A TXNL4B IL6ST FAM110D ZNF234 ZNF683 PROSER3 ABCC1 TGFBRAP1 IFTAP SEPTIN3 CYP1A1 ARFGEF2 RAD50 ZFY ANKHD1-EIF4EBP3 AKAP9 MSRA EIF3L NALF2 ZNF224 BIRC2 TNFSF12-TNFSF13 CGN KRAS WDR26 LHX4 NRIP2 PPM1M MTMR12 RNF44 SELENOW NLRP14 SPSB3 GSPT1 ZNF623 CNTNAP4 GGT6 FSCN1 FCRL1 VCF2 EIF1AX BEX4 XPO7 CCDC73 EGFL7 CFAP418 XRCC2 KPNB1 DENND1B TUBB6 OFD1 EMC8 LARS1 ASPRV1 TMOD3 ZBTB39 SLC30A6 ZBTB11 PABIR2 LMAN2L DCAF1 AADACL2 MTMR4 CPXM1 CYP4F11 PCF11 TNFSF18 ABCD4 TOR1AIP2 BAHD1 RALGAPA2 GFM1 CCDC9 TOP1 WHR1 COL4A4 ABCE1 TMEM18 NQO2 OSGIN1 SOS1 TICAM1 PPM1L CTDNEP1 GLRA1 U2AF1 RASGEF1B MAST2 PIANP RBM25 SARM1 SLC67A2 IARS2 PRMT2 COL6A1 STOML1 HEATR5B PRKDC EEIG2 H1-2 UGT8 RPL23 GAL3ST2 MED13L MEPCE XCR1 BICDL2 AGO2 TBCEL RIT1 RPL5 FICD ZMIZ1 DCDC2B DHX33 TSPAN14 PLA2G3 PLEKHA1 ZFC3H1 MAPKBP1 FITM2 ZC3H11A KHDC3L CNGA2 TMEM179B ZNF580 DNAAF2 RALGPS1 POMK ACR SEC24A ONECUT2 HSD17B8 SEC13 GPR62 TNKS TCF25 CHMP1A WNT5B HIC1 SPATA32 CYP4B1 ILDR2 TEX38 FLOT2 LARP1B CCDC125 CISH IGSF9B PHLDA3 SMCHD1 FCGRT MACIR BAG5 SELENOK EIF2S3 NGRN MARK2 TMEM242 CNPY4 SYNC RNF41 SLC16A13 PAQR7 GPR174 RAD18 RAB11FIP1 PPP2R1A PEX39 GJC2 HOMER3 KCND3 SAXO4 OXER1 SMS TOMM6 MFSD6 METTL13 NR1I2 GNL3L NUBP2 ACTN2 TSPAN4 SNTA1 ERICH5 PCDHA5 ARID4B JMJD8 KHDC1 SMIM20 HSPA4 FKBP1B MAP3K2 RNF168 PRKAR1B ZNF791 HDDC2 CREB3 ILK SPATA13 TSNAX BCAP29 ERN1 NMRK2 RAB34 TMEM126A NR2E3 TPSAB1 ERCC4 SLF1 BBS7 DNAL4 KIF3A LBP FEZ1 PHTF2 CD248 COPE GOLGA6A SFXN5 STN1 PCDHA6 PCBD2 PRKX TBXA2R S100A10 DHODH FNDC9 CRTC1 TMPRSS4 GRK3 SDR16C5 ERMARD FIZ1 G3BP1 AACS ZNF829 LTAP1 MTCH1 STYX GAL3ST3 FLG2 RNF169 HDGFL2 KBTBD7 MRI1 XKR4 SPAG8 FAM221A OSGEPL1 CDHR4 TMEM44 TMEM151B MOB2 TAS2R30 WIPI2 OOEP TMEM38B TNFSF14 KDM1B ZNF587 TNFRSF6B ZNF497 NUP155 GPS1 EIF3G GNPTG OTULIN BEST4 BCL7C CCR8 ZBED1 ATF2 UBR3 SLC5A8 IRF2BP1 MAP3K13 CD46 SF3B5 INTS2 COMT KLHL12 YEATS2 SRD5A1 ZNF800 GDAP1 GPD2 PFKFB2 PCNX2 MTRF1L C15orf62 TPRA1 ZNF710 BICD2 PTPA P2RY1 H3C6 ARFGAP2 ZNF124 CECR2 EPPIN ENPP6 ANKEF1 TSNAXIP1 SPATA31C1 SLC25A46 SEC22C FCRLB SLC2A1 CYB5R4 NUAK2 GATC LRRC27 CCDC102A CAPS2 RPS12 CGAS GZF1 SMC6 PRKAR2A SPATA1 VILL YIPF4 RC3H2 MIB2 DYRK3 GNAS HSPA9 TMSB4Y PTMS C11orf87 MTHFD1 KLC1 FBXO28 NCKAP5 AGAP5 PPP1R7 AKT3 GPR137B MYNN GART DLAT BRIP1 UBOX5 CCSER1 PSMD11 ZBTB6 ABCA6 SMG7 ARK2N ETFDH MAN1A1 SSU72 SMC1A PNPLA7 EDF1 CAVIN3 NDUFAF4 PRDX5 RAI2 H2BC12 RALGAPB ST3GAL3 DUSP18 NPEPPS CD80 APOBEC4 TMEM42 GSTCD TCEAL5 MAMDC4 SERPINA5 NSF KSR2 PHPT1 TXLNB A4GNT UBE2W PIGL SAMD9L LY6G6D SNAP23 ACSL4 FUOM NKAPL CXorf38 CORT GABRR2 ACYP2 HEATR1 NOG RICTOR C1orf50 ZSCAN22 ZNF397 ACD XPOT PPAT NBL1 KLHL23 ZNF646 USP32 HSFX2 LRRC75A ZC3HC1 RASA1 DNAJB14 ZNF701 KIF2A STS ESRRG DNAJC8 WIPF2 LRRC47 DESI2 TMEM91 BHLHA15 ENPP4 MDK DDX46 MGAT2 KIAA2013 ST8SIA5 TAS2R14 NELFE NEMP1 GK PRR3 TCP11L2 L2HGDH PHC2 PRKAA1 UTP15 BCL2L11 PUS7 CSPP1 TOP3A MRPS9 ATP13A1 PTGFR ATXN7L1 MRPL18 ITPRID1 ADAM22 ISOC1 SEC23A ACTR2 MYO3B ENTPD4 NOL7 GYPC DPP8 CNNM4 PGBD2 ANKRD52 JUND PRTG MOSPD2 AGK ATF6 BGLAP TMED5 PLEKHF1 NPR2 RNF6 ITM2C UBB TSPAN5 HEBP2 WEE1 ZNF550 P2RY4 GOLGA6B URB1 RIC8B RASA2 NFU1 DAAM1 LYRM4 MFHAS1 C1QTNF4 TTC13 G2E3 CSRNP2 KDM6A CREG2 DNAH14 ECT2 SWT1 PLCG2 CCDC39 AGPAT1 XAB2 RHOC CUEDC2 KDM5D ACAP2 OR8K1 FITM1 KPNA1 PRRT1 FANCM SLC37A1 B3GAT3 EMC7 LAMTOR1 NIBAN1 XRN1 BMP2K ALKBH4 WDPCP POF1B ELP1 IGFBP2 TMEM168 PLEKHM1 UBXN1 KLC4 XCL1 HACD1 ZDHHC20 VWDE FASTKD1 SP3 HLTF OR2B3 CEP295 SUPT3H MTR RPS4Y2 CFAP126 RAC1 GMCL2 POM121 GBA1 PLEKHG7 ELOF1 GABPB2 NUP98 DNAJC17 ASXL2 NANOS1 NRN1L QTGAL PRKRIP1 KDM5B GDPGP1 ELF4 SF3B2 NOM1 GMDS EEA1 CARMIL3 ACSL6 RNF25 SEC23IP PSME3 STAU2 PIK3CB ARFGEF1 DPH7 ZNF687 SAR1B ACAT1 DPP10 TCEANC URB2 LRRC31 CALR3 ERCC6L2 CPNE4 H2BC11 CIAO2B ATAD5 SRGAP2 SERPINF1 RANBP3 FOXP1 CUL4A KIF25 LNPEP FAM216B RPS9 ELF3 CPOX AVL9 RPS7 LDB1 KIT MORN2 TCEAL4 ADPRS PCDHA11 ZNF317 TMPRSS11F GPR20 DOCK5 SERPIND1 EIF3M SCRN2 LIPA ZNF619 TRAPPC10 SLC33A1 FOXN2 SCX TAS1R2 NXT1 LARP1 PARK7 EXOC6 DRD4 XRRA1 PPARGC1B MOB1A RAB3GAP2 ZNF578 PDZD8 LNPK RAB10 GAR1 SYNE2 TMEM200B SLFN5 THAP2 TMEM14C MBNL3 FAM3A COX18 SLC30A7 COG2 ANKS3 TEP1 LAMTOR5 IFITM2 HSCB RAB3A MIA3 RAP2C SLX4 SMCR8 ITCH RBKS RAB19 AHCTF1 FAM199X GDPD1 DPEP1 PFDN5 NUFIP2 PTPN11 GATA4 MASP2 HELB MRPL2 MYRIP EPHA10 ZNF281 OR10AD1 SZT2 CALCOCO2 IGFALS C22orf39 FGFR1OP2 ZNF343 UQCC2 CSNK2A1 TRAPPC2L EVA1B CCR4 PRDM4 RPS13 DAZAP2 BRK1 GFM2 ZNF428 GPATCH11 SYT4 ZBTB33 SAP30BP BECN1 PACS2 UBXN7 RCOR3 NCBP1 ZDHHC9 PGLYRP3 PROX1 RASSF3 USP14 SPRING1 MRPL48 RPS6KA3 RNF115 PNN TCEA2 SH3RF3 ARMC1 SLC6A11 TMEM31 BRWD3 TAS2R5 VENTX CHD1L IKZF3 MEA1 PIKFYVE POM121L2 HSFY2 CCDC81 HK2 TPR SPTLC2 NOS1 DMAP1 ZNF107 ZNF146 DCUN1D1 EIF2AK2 SRFBP1 SLC39A11 DRD1 KCTD9 LYVE1 ZMYM2 RSRC1 WDR36 CACTIN BORCS8-MEF2B NCOA7 TCEAL8 GSTA2 LTN1 ERP29 INTS7 SCYL3 ABR ZFYVE26 NIPAL2 LRP8 APOM KMT2C DDX49 RAB11B POLR3H IDH1 PCYT1A RAP1GAP CDC27 GOLGA1 BROX PANK3 YJU2 PKIG PRUNE1 TMOD1 ACER2 HOXA6 SLC30A2 SLC19A2 CFAP144 HOMER1 ACADSB SHISA5 TMED1 GAS2L3 TPT1 TMEM63C TMIE SRY PIK3CG USP36 ITPKA MTDH VPS33A TSR2 TBC1D8 ADH6 NOS1AP THEM5 CIRBP DYRK1B TJP3 RPL7A CPSF2 TRIM38 ATRAID CPEB4 ADIPOR1 BSPRY PLPPR4 TMEM167A C22orf31 TMPPE GALNS PCDHA3 TSR1 SUCNR1 HSPBP1 NCR3LG1 ZNF41 BDP1 RPL18 POMGNT2 SCEL MAT2A MIS18BP1 MAP3K9 RELCH RETN POC1B TRIM66 PECR RUBCN CRCP SLC16A6 ANXA1 ANGEL1 ABCA10 HNRNPH1 HSD17B3 XYLB QTRT2 PTPRQ CDC42EP2 MSMP NAA60 MSTO1 CAMTA2 TGFB1I1 RPS27L IFT43 TRIM25 OGFR INSM1 ERO1A ERCC6 HYCC1 ZNF546 KLHL33 PMS1 ABCA5 PACSIN3 KLHL27 LYPLA2 SLTM DCAF8 UROD CDK12 AP2M1 COL19A1 TAS2R4 MAN2A1 NCK1 PRPF6 CFLAR C8orf58 PHF20 KIF5B CCDC112 NARS1 RPS4Y1 ADIPOR2 UCK1 GON4L CAPN6 SLC46A2 PHF6 DBP CORO1C SNX12 APOF TNFSF11 PNP NKRF MRPL57 GOLPH3L GNG11 GABRQ TRIM68 ACSL1 ENTPD5 PEX11G CDC37 JCAD ZNF485 ENKD1 GNAO1 ZNF354C MTHFS MMP24 BMP3 ACLY TMEM223 SAT1 PRR14L C1orf52 RIOX2 PGCKA1 CKMT1A SACS KHNYN TAFA5 RIF1 TMEM64 SETMAR SYT10 RPE TREX1 IPO9 MYO18A CEP85 SMG6 TRMT1L DERL1 DPM2 LYRM7 HAUS3 KCNV1 COA7 ZFR LIMS1 KNTC1 RNASEL ZKSCAN8 UPK1B SARS2 VRTN EHF ZDBF2 BRCC3 HSP90AA1 SREBF2 SLC4A3 ZNF76 CTDSP1 MYDGF SRCAP OGFOD3 SNX27 LHPP NUP205 ADAM10 PRSS50 TLE5 EIF4G2 TMEM63A DEDD NEXMIF GPR50 LVRN GFER CDC42SE1 FGFBP1 DNA2 MYBPH RPS16 GTF2I RRN3 KLF7 CENPB TMEM144 RBM41 KCNJ15 TXLNG MMP23B DMRTC1B RBBP6 CWC15 MYCBP2 SIMC1 ZBTB18 ZNF236 ZBTB37 PRELID3B BANF1 MCM8 KICS2 IL5RA DPH5 LARP4B CZIB TAPBP UQCC4 FRS3 SNX6 AMT SART1 SKAP2 GNRHR UTP25 PRDX1 PAH NEU3 PDK1 STAMBPL1 RPL11 RPL14 TAS2R60 ZGLP1 MINDY2 PAWR MS4A10 EVA1A GRIP2 RPF2 PEF1 TMEM140 EDEM3 AMPD3 UAP1 ARID1A GSTO1 DTX3L KAT5 FBXO31 YTHDC2 GPC5 RELN KRABD2 MTCL3 KNL1 FIGNL1 TPM2 ADAT1 CRELD2 GJB6 PARG ANGPT1 MRGPRX1 UGCG ERI3 NAGPA EIF3I TMCC1 NR2F1 WRN DHTKD1 PPM1E CDC20B ATP6V0D2 LRRC30 MYOM2 ATL3 USP12 MFSD2A NADK2 DDX3Y AGL MCCC2 MRPL20 VPS9D1 ZSCAN18 AP3M1 CAD SLC25A26 NUP133 GPR75 FAM167B CYSLTR2 TAF1L ADRM1 ZC3HAV1L BEND5 CLCN3 EGFL8 IFT56 NELFB TAOK1 CIPC CNST MEGF9 ZNF324B ZNF414 SLC4A7 ZNF525 MTMR8 ZNF233 SOCS4 DCAF4L1 NSD3 SLC6A6 ROR1 TRPC5 TOMM7 GBP7 GLT8D1 CCDC7 CCNO WDR31 COX4I2 PABIR3 C20orf204 SACK1G AR NCAM2 FOXP2 SBNO1 DEMA1 DNAJB5 CLEC6A CDIPT TPH1 PROSER1 CFDP1 ADGRF1 TTC31 RGS12 ZFX SLC41A1 C9orf152 TBX3 EFEMP2 CREBRF VANGL2 MTM1 TMEM234 ASIC1 GET4 CEACAM6 NHLRC2 SREK1 NTM PROX2 RS1 ALOX12B NME1-NME2 PBDC1 CPSF6 RNPC3 MYO9A TRIR TSSK3 TOPBP1 PJVK NFATC2IP RRAS MTHFD2 C19orf18 PLXNC1 MTRES1 REL TARS2 BAG4 SYNRG TXNRD1 SLC15A2 CDC23 SORD MRPL11 PAXX AMACR SATB2 RTN4R FEM1C AKR1B1 WWP1 TRMT10A TCAF1 ORC2 E4F1 ZNF225 MTFR1 SLC25A32 TBC1D24 HAL IFT46 CEACAM7 OR6B2 CDH4 INAFM1 GSTM4 RIPPLY1 RAB29 PARP1 TSSK4 GATAD2B TP53BP2 RPL21 TECPR1 RAET1G ABCC12 STAG1 PPP1R15B TMEM8B TUBGCP4 SCYL2 PIGM CGREF1 LHFPL3 CBY1 CPNE3 YIPF3 DNTTIP1 HIPK3 ERG28 NAA35 ABHD17A CCDC136 PCDHB1 MAP2K2 LSAMP CHAMP1 ABCB10 AGBL2 ARL3 CLASP1 ASB16 NAA25 DKC1 RPS11 ZDHHC23 FDX2 BAIAP2 COQ4 KCNB1 COMMD1 WASHC2C RFX3 METTL2B NAA50 UBAC2 CHUK DHX29 KDM5A USP9Y SNRPC H3-4 LYSMD1 ITGA8 SLC9A7 COL6A2 IDH3G IPMK LEMD2 ALG13 YWHAG DENND11 CCDC12 PPIP5K1 DLD ISLR ZNF675 DENND4B PRRC2C SLC43A3 MPV17L CHM BTBD2 WDR55 SMIM8 ZNF761 GPATCH2 IARS1 SARNP C16orf46 THNSL1 AICDA MLANA MGAT5 PCBP4 ZFP92 TXNDC12 THAP3 NOP9 NDUFS1 ALG14 ABCB11 MED12 DALRD3 RSPRY1 POLR3B EIF3A MRE11 TFB1M ZBTB1 RING1 ZNF90 NCEH1 TTF2 GTF2A1 VEZT GCNT4 MRPL40 KIF7 RPL27A PDPR MSH3 BCORL1 USP24 NNT PHF20L1 PCDHA8 RNF145 ATE1 ARID3A RRP1B NUDC SLC4A9 LMAN1L MROH8 SF3A2 ZNF669 PDS5A RTL8C PCMTD1 BPNT1 MLC1 IL3RA RALGAPA1 TRAPPC3L KCNS2 TCHP TMEM240 LAX1 ANKHD1 UBE3B PDXDC1 H2AJ ZNF784 ZNF641 NCOR1 TMEM154 ZBTB5 PCIF1 LENG1 PSMB1 VPS50 RNF212 RFXANK SAMHD1 BTAF1 FAM120A RAPGEF6 CARNMT1 UBALD1 COX4I1 KHDRBS3 GTF3C2 MARCHF6 DICER1 RNASE1 MEF2D SKP2 GAP43 U2SURP SYF2 LRFN4 ZKSCAN1 KRT33A XPO1 GALE TAX1BP3 TNRC6B PCDHAC1 NISCH LCOR DDX3X NFKBIL1 EMC4 HSD11B1 SIX3 MCRIP1 CTAGE1 SLC39A7 CRYGN CAMK2G CEACAM5 PFDN6 LTC4S PDLIM7 P2RX7

Column: media-5.xls-Male_shared_KF_CBTTC_genes-AC004477_3
Caption: the KF data, 6330 male biased-genes and 6089 female biased genes were identified (FDR<0.05, **Supplemental Table 3**)
Genes (682): VEZF1 ZNF737 MRAP PCDHB9 FBN3 REV3L EXOSC3 VPS50 CMTR1 ZNF534 LRRC7 MAPK8 PPP3CB PDE6G ZNF398 ZNF724 CASC3 MON2 HIP1R C17orf75 KAT6B PKHD1 ZNF318 H2AZ2 BIRC6 TADA2A ZNF34 CYP2R1 PANK3 ZDBF2 RGPD8 VPS41 FAF1 PHF14 PCDHGA9 STOX2 ZNF780A BICRAL ANKRD26 ZNF322 RBP3 GPR137C ZNF354B ZNF138 XPO4 ZNF518A CEP192 CPSF4 TRMT11 FYN SPIN4 SLC8A1 HECTD4 PIK3CA EPM2A INO80D CLTCL1 GTF2H5 ATF7IP C20orf203 TULP4 ANKRD46 ZNF334 CEP295NL MMP15 DIPK1A ZNF506 FERRY3 ZNF778 LRRC57 H4C5 FNIP2 TEFM PCDHB15 LIN28B RUNDC3B VHL ANKRD28 RBM6 MIB1 ZKSCAN8 PCDHB6 ZNF782 FBXO11 ZNF662 LRIG2 ANKRD13A KRABD2 MFSD8 KIAA0825 HOXC9 PWWP2A RNF144A SIRT1 FBXO30 SPIN1 VPS13C MAP3K2 SMARCC2 EML5 ZFPM2 PLCD4 ZNF546 CCDC91 KRIT1 ZNF184 RPAP2 TMEM121B UBIAD1 FBXL5 ZNF638 PCDH11Y SCLT1 CLASP2 NLGN4Y FAM228B TSC1 WBP2NL BLTP3A PBLD SP4 AKT3 BRWD1 ESCO1 ZNF610 ZKSCAN5 DENND4A ZNF333 ZNF69 PLCXD2 KAT6A ZMYM4 CDK12 ZNF699 KMT2E PDIK1L CPLANE1 USP9Y NIPBL RBM12B SPAG9 ZNF641 SNX14 SETMAR ZNF28 PCDHB16 SESTD1 ZNF821 AKAP9 ZSCAN9 ZKSCAN3 ZNF415 ZNF407 SHPRH ZRANB1 ZSCAN2 PKD1L1 USP49 ZBTB34 HLTF PTBP2 RADIL TET1 PTPRO ANKRD31 ZNF292 DDX52 DOP1A USP8 DENND1B ZNF571 VASH2 STRIP1 RB1CC1 SPEN YAF2 FBXO9 TNR PCDHGB3 ZNF723 TSTD2 TCP11X2 COIL REPS1 ZC3H10 ZBTB37 GJC3 C2CD5 ZNF510 STAG1 ZNF736 ZBTB5 MTMR3 CAMK1D ZNF718 PTPN21 EPB41L5 SNX13 FRAT1 AHI1 CCDC50 ZSCAN29 BRWD3 MYT1 MED7 TRAPPC8 CMC1 EFCAB5 SATL1 ZNF33A BOD1L1 CWF19L2 LCOR ZNF83 ZNF99 TLN2 H4C4 FBXL20 COX20 EBF1 MYCBP2 ZSCAN12 GPAM TMC2 ZNF540 ZNF225 ZBTB20 UPB1 C8orf44-SGK3 ZNF607 NIPSNAP3B NDUFAF7 HECW1 BRPF3 RSF1 PLEKHM3 UBR1 PPIL4 ZNF624 ZNF670 DMXL2 UNC79 CXXC4 ZFP90 RBAK TMOD1 SYCP2L EIF1AY PLEKHA8 DICER1 ANKAR DOCK4 SMIM18 KDM5A ZNF35 KCNH8 DMC1 EPG5 HACE1 RWDD2A SBF2 KMT2C HEATR5B RNF115 ZNF879 MYH15 LCORL AGTPBP1 DST PKNOX1 PCM1 UBR2 IFT38 ZNF451 ZNF443 ZBTB40 ATXN1 DGKB HFM1 ZNF501 ZNF529 HTD2 CREB1 SOCS7 MACF1 ZNF519 KLHL23 PCDHA2 S100PBP INSM2 FAM120B STRADB SNAPC3 TSLIG2 AFG1L TUBGCP4 MYT1L PDS5B UNKL HMG20A ZNF708 NCAM1 DCAF7 ZFP37 SLC2A11 PXK AMN1 ZNF555 VSTM2A ZFY CASP8AP2 ZNF429 ZKSCAN2 ZNF780B ZNF430 SMURF2 ZMYM2 ZNF197 TAS2R46 USP33 ZNF836 NLN TAF5 GDPD1 RALGAPA1 MGAT5 CD300LG PHF7 PCDHA8 ACRBP ELAPOR2 HBS1L YTHDC1 ATG14 KIAA1549 PRKACB KIF13A MEI4 LRRD1 DCUN1D1 ZFP2 CENPQ GPC2 PCDHGA5 ZNF324 AMY2B LRRC37B RSKR TXNDC16 PCDHB8 BPTF APLNR KCNB1 CCDC62 BLTP3B RPRD2 CENPC SCAPER RAD54L2 RNF146 HCFC2 SCAF8 SOS1 RSBN1 ZNF578 ANKRD12 QSER1 ZNF461 MLH3 ZNF804A CCDC163 GPATCH8 RESF1 CCDC174 MROH8 TBCEL ZNF711 C9orf85 ZBED11 FAM228A CCNH ZSCAN16 BCAS3 ZSCAN21 YPEL1 ZNF573 CXADR LRRC28 TMCC1 MED1 NOXRED1 DMAC2L NPEPPS NUTM2D PCDHA12 ZFP14 TRIM33 ALMS1 CEP70 KPNA5 REXO5 ZNF445 SOX4 CSNK1G1 ZNF66 KLHL11 PRPF18 FBXL3 RALGPS1 KHDC1L MKRN1 PCDHB7 CHRM3 ANKRD13C ZNF189 PHEX ZNF14 MTSS1 ZNF250 SOS2 ZNF721 ZNF566 SYN3 ZNF248 PCDHA9 CNOT4 ZNF33B DDX3Y ZSCAN26 GOSR1 CHST12 KLHL24 CHST1 ZKSCAN7 UTY H4C3 ZNF527 ZNF17 CHD6 RAPGEF2 HTR1B CWC27 FAM117B TANC2 RAB30 NPAT PAPOLG FAM133A SPAST DOC2B HECW2 KCNMB2 LRRC4 EYS MGA PALB2 TNF DENND5B MATN1 ZNF717 NT5C1A DHRSX GPR52 ZNF800 PPM1D NCOA7 AFAP1 PRKG2 DORIP1 KIAA0586 XKR6 ZNF675 PAG1 RHOT1 TSTD3P PIAS1 GATAD2B STAMBPL1 QRICH1 PIWIL2 RC3H1 ZC3H14 ZNF730 ZNF462 CCDC7 C12orf60 LEMD3 MED13L ZNF880 ZNF678 CCDC81 PCDHGB2 PCDHGA10 PCDHA3 DPYSL3 USP24 QTMAN PBRM1 ZNF594 KCNIP2 HEPACAM2 ZNF10 CPEB3 CRACD NRDE2 TAS2R30 SORBS2 ELF2 AGO4 SMAD2 RUNX1T1 CNKSR2 PLPPR5 PHC1 TTC14 LRRC2 PKIA CEP128 HEATR6 TAS2R3 KDM5D FER TAS2R19 CYTH1 SVBP ZBTB8B PLCL2 HELZ ETFBKMT ZNF654 PCDHB12 POU2F1 RPS4Y1 DZIP3 GPSM2 KRABD1 ZNF713 TOP2B ASTN2 BRAF ATG5 ZCCHC18 ALG11 FAM13B PAPOLB GDAP2 WDR20 NEK1 TCP11L2 MED13 RUFY2 ZNF609 DCTN5 CRBN MYO9A SUPT3H ZNF397 DEPDC4 SYNRG ZC3H6 GKAP1 CACNA2D3 SETBP1 LRRFIP2 ZNF528 TAS2R43 MRPL42 NSD3 POMK ZNF543 CHD9 PHF3 PCDHB4 UBN2 CCDC66 CCDC88A ANKRD36 ZNF790 SFMBT1 MPPED2 ZUP1 TMEFF1 USP37 ZFP69B CRIP3 ZNF285 RNF111 ICA1 PLXNA4 ZNF763 PPP1R21 RICTOR CEP78 GAB2 CAMK2G ZNF454 ZFP30 PCDHA5 ZDHHC17 SLC25A26 ZNF100 RGS7 PGBD1 ARHGAP21 FBXO10 FHIP2A C19orf47 CDKAL1 NUP153 BRD3 NAA35 SZT2 NETO2 SSH2 ZNF91 TAS2R13 CASTOR2 ZNF727 PANX2 TMSB4Y CRNKL1 METTL6 VPS13A KANSL1L ZNF283 MAP7 ADCY1 ZNF502 ZNF208 RPS6KL1 ZNF627 RTN4IP1 KDM3B ZNF382 NR2C2 SHD MCF2L2 HOXC6 ZNF420 MACO1 GRK1 ZNF883 DLC1 TERF1 CEP97 TCF20 PTGR3 PHF12 ZSCAN23 PRPH2 TNRC6B TAS2R31 RGPD3 ZNF680 SCN2A ZFHX4 ZNF564 BAZ2B ZKSCAN4 CATSPERE CILK1 CEP41 HYDIN STH SETD2 SLC12A6 KLF12 ZNF572 ZNF891 PRDM2 SYTL4 ARL17B ULK2 LRRIQ3 NTN3 NEK4 MSL1 TMEM94 FRS3 RYBP LATS1 ZNF12

Column: media-5.xls-Female_shared_KF_CBTTC_genes-XIST
Caption: the KF data, 6330 male biased-genes and 6089 female biased genes were identified (FDR<0.05, **Supplemental Table 3**)
Genes (720): ZFP36L1 NOP16 RRP12 PDZK1 CRYGD RTN4R NSMCE1 RPL35 CHI3L1 GYS1 GARIN5A FGFR2 STK26 LRRC10B NOD1 ARL6IP4 NFKB1 WDR45 METTL1 AGTRAP EIF6 CALCB SLC17A8 NDUFA7 TRAF5 RARG CDC34 ATP5MG PARVB HSD17B10 TUBB6 VPS37C HDLBP ALDH3B1 SPATA2L MRPL36 GAMT SH3RF2 RFXANK SLC3A2 CTSB FAM13A GAL MAGT1 C2orf81 BCL2L12 IGBP1 NECTIN2 ESRRA TMEM150B SSR4 KDELR1 RGS10 CLDN23 RAB32 EFHC2 TRMT112 ADRM1 MRPL51 SLCO1C1 FDFT1 PLAUR NFATC1 EIF1AD ZNF837 PAM TMEM184B RPS25 SLC50A1 NBDY LONP1 IDH3G FUOM SLC20A1 CCDC9 CCDC102A NOP14 TGFBI INAFM1 TMED1 DPCD PSMA7 SLC15A1 MANF ALPK1 LILRA6 GHDC DHX32 ZRSR2 TMEM258 EIF2S3 ZNF217 GIPC3 PUF60 GLMP CDC42BPG GSTP1 EDEM2 WDR74 NPC2 PPP1R17 ATP5F1D CCDC86 SECTM1 ZNRD2 STK24 MYO1E TBXA2R ATP5MC3 POLR2H GTF3A CA12 ATP5ME SOX2 COLGALT2 SH3GL1 MRPL23 RGL1 TSPO BST2 TOM1 A4GALT TMEM208 NAT10 KCTD17 MRPS12 PSMB5 ACP6 ZNHIT1 HSP90B1 APRT NKPD1 TPD52L2 TOMM34 TLCD2 RAB38 EIF5A SACK1G THOC6 IFI30 AGPAT2 BANF1 PTPMT1 PRLR FKBP1C TNFRSF18 VASN SIK1 TXLNA RRS1 MYH7 OXA1L BEX3 POLR2L UTP14A TCEAL9 TMEM70 GNA15 PTCH2 FKBP1A EI24 TPST2 PRR7 PRAF2 CARS1 HSD17B14 P4HB CILP2 KCNJ12 SIGMAR1 SLC36A1 TNFAIP2 NABP2 ANXA6 SH3BGRL3 TOP1MT GNG10 DCPS PRSS3 TICAM1 SEL1L3 TUBA1C COX7C WNT5A APOL2 COG7 ST6GALNAC4 PRKCSH TMEM147 RSPO4 TENM2 PSMB4 PSME1 LY6E CIAO2B GSTK1 IL2RA EIF5A2 PLTP NUDT9 SNAPC2 TMEM223 AGK PSMD13 HK1 PTGES KDM6A FGF10 PTPA GPATCH4 PLP2 TOMM22 HERC5 CDK16 PRDX6 RIN1 PCBP1 SLC25A11 MAFF RGS16 DCTD AIFM1 NUCB1 NAA10 DHRS4L2 HCAR2 NDUFS5 NDUFA13 TIMM17B NGFR CLPP MORF4L2 DLX1 DIO3 WWC3 SLC25A39 MBOAT1 FAM20A INSYN2A ELOF1 DGKQ PSMD8 NOTCH1 TNIP2 PPAN GRN PDCD1 PDCL3 TCTN3 CLMP POFUT1 MYG1 SP110 AP2S1 PCBD1 VSIG4 TRIP6 PGAP6 GNB2 MRPL11 EXOSC4 SH3RF3 RAB3D BET1L CNIH3 CD40 TMT1B TMPRSS6 ABHD15 TMEM179B BIN3 NENF SLX9 CUTA EML1 KRTCAP2 PDLIM1 CLDN1 ROR1 KIF21A TRIB3 AHCY RPLP2 DYRK3 ATP6V1F KCNK15 SLC7A1 EPHX4 C15orf62 GALNT10 LMAN2 CSTB MRAP2 GOLGA8Q TAF6L MTX1 FBH1 PTX3 RELA ALKBH7 TXLNG EFCAB8 ST14 DDX3X RPL12 KLK4 RNF181 SSBP4 PYCARD PRDM16 MTFP1 TPT1 HM13 COX4I1 C12orf56 MAP2K5 PPIF TGIF2 RNASEK PPIA DPP7 HFE CMTM7 SLC25A43 ECHS1 PDE10A CD28 FASTKD4 CAPN6 ADCYAP1 CTSD ADAMTS1 MAGOH OST4 TRIM25 RAB36 ATF4 ALG3 RPL36 STOML2 SLC35A4 FAM162A PTPN1 PIGT CA5B TCIM RASEF GLA HINT1 TMEM161A RBM20 STX10 RARB DNPH1 CNOT12 RILPL2 TRAPPC1 RAN ZFX WHAMM EDF1 SLC12A4 NUDT16L1 TTC9C UBASH3B ZNF185 ZNF524 EIF5AL1 CTSC PCSK6 MAF PLOD1 LSM4 RUNX1 TRIR ATP1B3 ERP29 RELB ATF5 TRIM56 RPS26 CEBPB TPGS1 KARS1 SLC1A5 DDIT4 SLC25A3 PRR5 C1QBP GALNT12 PARP9 NAALADL1 SSNA1 ESRRB NHLH1 SOWAHC FPR3 PEMT C19orf53 ABCC4 GCK TIPE1 COLEC11 NDUFB11 FAM174C CCNA1 B3GAT3 EIF1AX CD320 NPM3 PWWP2B COL22A1 NAV2 CCT7 GTF2F1 DDOST ATP5F1B KRT80 PDIA4 SMIM26 RPS4X MCFD2 ATP10D TRAP1 CCND3 HEXB TMUB1 SLC39A13 KCTD11 ZNF787 ID2 CXCR4 ETFB TMEM51 PSMB6 MAP2K3 LIF UBA52 RPP40 PSMA1 MRPS15 BCL3 OTUB1 KLF16 UXT APOL1 RHOD SHKBP1 RBM38 MAP2K2 CYC1 FAM110D DOK1 GALNT14 CHID1 CDR2 PHF23 CALU TBCA FAU ADGRG1 PROC PRDX4 MED10 RARRES1 CHM FOLR2 NOB1 BTC CD151 PLOD3 ROR2 RPL41 NFKBIB RTL8A ADAMTS4 PUDP MYADM GPI CYSTM1 APEX2 EDARADD TMED9 PDRG1 PPIB CMBL SMCO4 IMP4 P2RY11 ORAI3 ANG ADRA2A TRPM8 TRAPPC2 VDAC1 AURKAIP1 KCNN4 POLR2E MAN2A1 FURIN MIF PPP1CA LSM7 CRH MAPKAPK2 ING1 EMD CCS OAZ1 NAB2 VCL SBNO2 GLP1R HSPB1 MPG BSG DNAJC4 MICAL2 PRDX5 RABAC1 P2RY6 SPHK1 CASP4 IRF3 CTSZ PLAAT3 SH3BP1 RNASE1 TENT5A STC1 ANKRD65 KDM5C CD72 RHBDF1 DAPK3 RNPEPL1 LTBP3 GFUS MRPS26 SLC7A8 CRIP2 TSEN34 MRPS24 EREG HSPA9 UBA1 CREB3L2 SLC4A2 PLEKHA4 HCAR3 NFAM1 VWA1 DDX54 RPL28 JOSD2 AGA PIN4 ITPRIP ADAMTS14 LYPLA2 DCT PLEK2 PTGIR DDX39A NXT1 IER5L UQCRH GALNT2 PCSK1 HS3ST3B1 WNT9A MKNK2 PFN1 DTX3L VPS9D1 SLC39A1 FIBP HIGD2A COQ8B SNRPD2 OPLAH ADORA2B TMEM185B PRELID1 BAX EIF3G REEP4 DNPEP GRWD1 RAB34 TNFRSF10B RCN1 PSMC3 AKT1S1 ZC3H12A ENTREP3 CPVL MET BNC1 UBE2Q1 ATAD3C RPS15 CHPF2 SLC45A1 MYDGF CD63 CD14 UFC1 NCLN NDUFS8 THBD HAPLN3 MCCC2 TMEM109 WDR13 EFHD2 PGM1 TMCO4 NDUFS6 HARS1 PHPT1 HSP90AB1 METRN GAPDH CAMKMT PDGFA ARMCX6 DIMT1 ST6GALNAC3 LGALS1 FAM117A SLC12A7 ADM2 RANGRF AGXT RNASEH2C CIB1 MRPL4 COL25A1 EIF3I BRI3 LINGO4 CXCL6 MRPL17 ADPRS TCEAL8 WDR83OS TIFA SMIM3 AIP PNPLA2 CHPF JSRP1 RTL8C HS6ST1 FTH1 NSMAF TXN2 PQBP1 ABCB5 MDH2 PMPCA TAMALIN COX8A DBI COX6B1 CAST MOB2 DOK7 CD274 RPLP1 AHRR KCNK5 NEU1 MRPS2 TIMP1 CRTAP ADISSP FKBP2 TRIM32 SYAP1 MARVELD1 PTGS1 PLCH1 FCGR2B ENO1 TNFRSF12A GEMIN8 CIROZ RAB20 RTL1 NANS FUT7 TPI1 GATAD2A BRMS1 AMPD2 RPP25L SERF2 THAP4 EIF3K UBE2V1 HHAT CSNK1G2 SOX9 GNPDA1 GPR157 CHAT CPLX1 MAGED2 GDF15 FAT2 IPO4 TMEM255B TCIRG1 CLDN3 KLHL21 VKORC1 GALNT11 PARM1
